Gene lists read by software from the paper's tables and supplementary files (Rummagene). Names were converted to human gene symbols, whatever the organism studied; row order is not kept.

Genes (18): AIM2 DHX29 GAPDH GBP5 IFI16 IFIT1 IRF3 IRF7 ISG15 MX1 OAS1 OAS2 RIGI STAT1 STAT2 STAT3 STING1 ZBP1
Column: fimmu-11-598884.nxml--Primer
Caption: normalize the quantities of target mRNAs. The sequences of oligonucleotide primers are shown in **Table 1**  Primer sets for real-time PCRGAPDHHSV-2 ICP0HSV-2 ICP27HSV-2 ICP8HSV-2 gCHSV-2 gDHSV-2 DNA polymeraseIFN-βIFN-λ1IFN-λ2/3IRF3IRF7STAT1STAT2STAT3ISG15ISG56OAS1OAS2MxAMxBViperinGBP5RIG-IIFI16cGASSTINGDAIAIM2DHX29

Paper: PMC7923882
